Gene lists read by software from the paper's tables and supplementary files (Rummagene). Names were converted to human gene symbols, whatever the organism studied; row order is not kept.

Genes (10): EGFR MET BRAF SF3B1 NRAS KRAS TP53 PIK3CA FGFR3 FBXW7
Column: cancers-14-06084.nxml--GENE

Paper: PMC9776679
